Source: Rummagene, which extracts columns of genes from supplementary tables. Genes are given as human symbols even where the study used another organism, and not in the table's order.

Genes (6): CPEB1, EGFR, MDM2, PTEN, VEGFA, ZDHHC14
Column: fgene-15-1345459.nxml-TABLE_1-Target_genes

Paper: PMC10925776
